Paper: PMC7035424
Gene lists read by software from the paper's tables and supplementary files (Rummagene). Names were converted to human gene symbols, whatever the organism studied; row order is not kept.

Column: 41598_2020_59922_MOESM2_ESM.xlsx-Table_S3-Unnamed_6
Caption: Supplementary information 2
Genes (274): ZFR2 PAICS GRAMD1C NAALADL2 FOXJ3 CDK11B KIF20B SEMA4D ALMS1 DCLRE1C XKR9 WDR70 KANSL1L COL21A1 PLCH2 CHRM3 MEGF10 SYNRG GOLGA8B DBF4 AK7 DLGAP2 SUGCT RBFOX1 ZNF804B CYFIP1 CCND1 ATF7IP CPNE4 FANCA SCARB1 LRRIQ1 DYNC2H1 CSMD3 NBN NRXN1 PTPRN2 SP140L ZNF786 AIRE LYZL1 MIA2 SLCO1B3 KREMEN2 TRAK1 CRYL1 ABR KIAA1586 CLCA4 ANKRD27 ERBB4 LARGE1 MTMR2 FRS3 FGGY CNBD1 SPAG16 SCFD1 PRKN TAFA1 C1QTNF8 B2M CHSY1 GPHRA KTN1 MYO9A DVL1 SYK GHR ALPL ACTN2 AJAP1 ADD1 OLFM3 SIK3 CCDC138 SYCP2 CTBS ADGRG7 ART3 SORBS2 MICALL2 GPHB5 CD177 NUBPL TLR3 ZFAND4 SMC4 SHISA6 GBP3 MSH4 CCDC18 LRRCC1 C11orf65 FSTL5 TTC39B RIC1 CSMD1 TBC1D7 SDK1 NFAM1 ZNF835 SEL1L2 BIN1 CNR1 HFE CRNN EPHA5 GALNT9 EP400 AFF3 SRPK1 NOL9 DLG2 PAK5 AQP12A PDE11A GRM7 COL26A1 CNTNAP2 RPS6 THEMIS IRF4 DENND4C CHL1 SCLT1 SPNS3 DCHS2 TARS3 STRAP GAA ZNF853 ROCK1 ADSS1 ZNF92 RBM25 DLC1 UCP1 GK5 EIF3H RANBP17 H6PD EPPK1 AVPR1A CDCP1 RAD51B ERMP1 SYNE2 ATP2C2 PKD1L3 NOC2L KDM4C AGA ZNF804A TIMD4 OR2T8 HSDL2 BTNL9 TMTC3 CTSE NLGN1 IGSF11 ZMYM5 GALK2 C1D DNAJC28 ARHGEF16 CEP162 PTPRT HECTD1 DGKD TMEM38B NAALAD2 SGCZ ALG10B TNFRSF10A PBLD PTCHD3 ASTN2 RSPO2 LIAT1 CNTN6 ASAP1 DPP6 APBB2 NGF NPHP1 LAMA5 CLEC3A MAP4K3 GTF2H3 LINGO2 SPINT4 WDR36 FHIT AEBP2 DNAH14 GGTA1 GCNT2 RELN MACROD2 SYN3 PPM1F KCTD8 TRIML1 TEX101 LRRC4C TOGARAM1 PLEKHG4B MLF1 VSTM1 IQSEC1 DNAH12 SNTG2 CERS4 CSGALNACT1 DGKB TNC WWOX DNER DOCK8 CPQ OR4A47 C5 CNTLN PCDH15 KIAA0825 OPCML CLCN3 RNF144A SMYD3 EXOC6 VPS13C TXN POU4F2 MARCHF1 YTHDC2 ACAP3 AIF1L SLC25A24 TBC1D32 IL31RA CACNA1B DCDC1 IYD NBAS AGR3 MTBP DGKQ PTPRD IFIT2 WASHC4 ADCY2 DNAJC5B OR52B4 UBE2Q2 RDH16 CHRNA7 SH3GL2 MRPL1 CTNNA3 RASGRF2 BCO1 ACOT12 WNT8A XYLT1 KHDRBS2 LITAF SPECC1 RTTN SLC7A13 THSD7A ZNF718 GRID2

Column: 41598_2020_59922_MOESM2_ESM.xlsx-Table_S4-Table_S3_SFARI_gene_set
Caption: Supplementary information 2
Genes (657): MYO9B USP7 DLGAP2 SYN2 PLXNB1 NBEA NTRK1 DOCK8 ESRRB DIPK2A ATP6V0A2 SEZ6L2 SLC7A7 MDGA2 HOXA1 UBR5 KRR1 NR2F1 QRICH1 TBC1D23 TCF4 PITX1 CELF6 MYH4 NUP133 HNRNPH2 LRRC1 CYLC2 PLCB1 ATP1A3 KCNQ3 SYNE1 VASH1 KDM6A GSTM1 CHMP1A SETD5 GABRB3 PCCA SCN8A KDM6B INPP1 ADORA3 CACNA2D3 SRSF11 MBD5 FMR1 DNAH3 EHMT1 CDH9 MFRP CNTNAP5 LZTR1 KCTD13 RBM27 CHRM3 OPHN1 SLC1A2 TRIP12 SCN2A DMPK MCM4 ANK2 HUWE1 CEP290 SLC6A1 SMC3 EP300 RAPGEF4 GRIA1 GIGYF2 DHX30 EIF4E HNRNPU PHIP SOX5 MYO5A STAG1 EFR3A HTR3A KCNB1 CLTCL1 HDAC4 OTX1 MRTFB YY1 PAX6 TMLHE UNC13A BIRC6 C12orf57 ALDH5A1 SHANK2 RAI1 CIB2 MECP2 WNT1 GNB1L OR2M4 GRIN2B IL1R2 CX3CR1 TDO2 AGAP1 RERE DNER BICDL1 PARD3B CCDC88C UBN2 CD276 CLN8 SGSM3 DYNC1H1 UBE3C KDM5C ST7 MACROD2 NEO1 STK39 TSPOAP1 DPP4 MYO16 GRIP1 KRT26 BRCA2 PIK3R2 PTEN SETDB1 UNC79 RAD21L1 ARNT2 SPP2 SDC2 SMARCC2 AGAP2 DSCAM GLIS1 ZBTB20 PRKDC FCRL6 ICA1 PCDH19 DOCK1 ERBIN LRP2 SHOX PPP2R1B P2RX5 PSD3 NR3C2 TSHZ3 KAT2B DHCR7 DMD OFD1 CUL3 ODAD4 MBD4 CNTN6 DEAF1 ZNF292 AVPR1A EPPK1 CEP135 GLO1 ZNF462 OR2T10 STXBP5 CUL7 MSANTD2 ADNP FOXG1 PRICKLE2 MEF2C CNTN5 NF1 SPAST CNR1 PHF2 AHDC1 FBXO40 CAMK2A TET2 BCKDK WWOX CA6 CHKB GUCY1A2 NEXMIF NACC1 TRPM1 DST SLC22A9 GATM TRAPPC9 CNOT3 TBR1 MAOA RIMS1 SETBP1 SMAD4 PTK7 CIBAR2 CHD8 ABAT CIC PCDH9 IRF2BPL YWHAE EPC2 ZNF517 NRCAM NRXN1 ANK3 EBF3 CNTNAP2 TBC1D31 AMPD1 NAA15 PIK3CG SETD2 MBD3 GRM7 SYNGAP1 NAV2 ERG RHEB FEZF2 USP15 BST1 LAMA1 MSR1 REEP3 ZWILCH SND1 CDC42BPB HTR3C FOXP2 ADK SLC12A5 CDH8 TRPC6 RIT2 GRIK5 MUC4 NCOR1 GALNT14 SMG6 TBL1X TCF20 ARID1B NIPA1 IMMP2L NLGN2 GOLM2 SHANK3 PRKD1 EXT1 PAX5 OXT FBXO33 MCPH1 ROBO2 CD99L2 TSPAN7 HSD11B1 PRKN RPS6KA2 CNTNAP4 TNRC6B TBL1XR1 AGTR2 CHD2 LAMB1 SCN4A SLC6A3 TOP3B PCCB GRIN2A TANC2 KCNQ2 BRD4 FAN1 MAGEL2 STX1A CCT4 UBE2H STYK1 PAH ELAVL3 ZMYND11 DAGLA CACNA1E DIP2A TERF2 SRCAP CHD7 SETDB2 CDH22 SLC7A3 SLC45A1 USP45 ETFB DDX53 SLC22A15 CHRNA7 LRFN2 RBFOX1 SLC9A6 PCDH11X AUTS2 ATRX SLC1A1 ADRB2 GTF2I COL28A1 TTN DNMT3A EEF1A2 ARHGEF9 DPP6 PTCHD1 AGMO PCDH10 ZSWIM6 LRFN5 SCN1A CTNND2 ALG6 PON1 CACNA1F HEPACAM KCNMA1 HLA-A KMT2C SNAP25 LZTS2 PRODH ESR2 GPR85 NSMCE3 ARHGAP32 IQGAP3 CAMK4 SNTG2 RPS6KA3 GRID2 ZNF548 GAS2 AMT KHDRBS2 TM4SF19 POLA2 OCRL FBN1 NLGN3 ASXL3 PPP1R1B APBA2 NRXN3 PACS1 VPS13B SLC27A4 NR1D1 WDFY3 LRBA SAE1 ABCA7 HCN1 SLC7A5 CNTN4 GPC4 FAM47A C15orf62 CACNB2 HIVEP3 CADPS2 SPARCL1 ASPM HLA-G TSC2 MYT1L ITPR1 IL1RAPL1 NTRK3 SYAP1 POT1 SLC6A4 OR1C1 STXBP1 GRIN1 KIRREL3 HOMER1 PSMD12 DNAH10 GPHN CIMAP1D HLA-B XPO1 ACHE AHI1 BAZ2B NFIX RNF135 PTGS2 SASH1 ILF2 FABP5 CYP11B1 NSD1 TBX1 DRD3 ELP4 RPL10 NLGN1 SNX14 ANXA1 HERC2 AVPR1B CDK13 CC2D1A NRXN2 DYRK1A RANBP17 TCF7L2 EP400 MUC12 MED13L MED13 KPTN RAB39B TAF1 WAC MEGF10 PHB1 ADSL PPM1D ITGB3 AGBL4 ADORA2A ZC3H4 SLC4A10 AFF2 MTOR MARK1 CPT2 ANKRD11 EIF3G ADA KMT2E CARD11 LMX1B SLCO1B3 KCNK7 CHD1 TRIO ZNF804A ATP10A DEPDC5 WNK3 RNF38 SMARCA2 ASTN2 EN2 SYNJ1 DIP2C DNAH17 CTNNB1 DIXDC1 DDX3X ASMT LILRB2 CMIP CDKL5 PHF3 VSIG4 DYDC2 DLX6 RHOXF1 IQSEC2 EMSY ASH1L KCNJ10 GIGYF1 SMC1A RFX3 CAPRIN1 ZNF713 HYDIN TSPAN17 ADCY5 SCFD2 HTR1B TECTA OR52M1 JMJD1C GRIK2 DPYD SRGAP3 KMT2A SCN9A NTRK2 RAB2A KMT5B PRKCB CAMK2B SIN3A ACE HMGN1 NTNG1 MAPK3 UNC80 PDCD1 CNGB3 SMARCA4 ADCY3 DISC1 DYDC1 NIPBL CACNA1H NXPH1 CUX1 P4HA2 SBF1 PLN SATB2 MTHFR GPC6 INTS6 CNKSR2 SGSH KATNAL2 AKAP9 GABRA4 CTCF RIMS3 USH2A KIAA1586 MEGF11 NIPA2 KAT6A PPP2R5D NPAS2 SLC35B1 KLF16 MYO5C HRAS TTI2 HS3ST5 NLGN4Y BCL11A NRP2 PRPF39 C4B BRAF GALNT13 TRAPPC6B TRIM33 AR NFIA FOXP1 ATP2B2 PREX1 SLC25A39 TBC1D5 SYT17 SSRP1 MBOAT7 NLGN4X MNT ZNF559 PLXNA4 SLC25A12 CYFIP1 DMXL2 SLC38A10 CCDC91 UBE3A APH1A CACNA1G UPF3B DAPP1 MET FRK IL1RAPL2 OXTR CEP41 DUSP15 PER2 TAF6 ZNF774 NUAK1 POMT1 CTNNA3 NCKAP5 PHRF1 KDM4B CACNA1D SCP2 FHIT SHANK1 PRICKLE1 CADM1 GPX1 SYN1 TSC1 KATNAL1 ERMN DVL3 ARX NCKAP1 CTTNBP2 SEMA5A DPP10 CAPN12 MIB1 TUBGCP5 CASK PTBP2 ABCA10 VIL1 ELAVL2 CDH10 ZNF626 POGZ HECW2 PER1 SLC9A9 AZGP1 CLASP1 HECTD4 DENR NAALADL2 RAB43 MBD1 PTPN11 RGS7 PLXNA3 WDR26 CELF4 CGNL1 NDUFA5 MTF1 ABCA13 RELN CACNA1C PYHIN1 GPR37 TPO NINL CACNA1I PCDH15 KDM5B LEP SLC6A8 DLX2

Column: 41598_2020_59922_MOESM2_ESM.xlsx-Table_S6-Unnamed_4
Caption: Supplementary information 2
Genes (36): TTN HDAC4 P2RX5 ABCA13 TSPOAP1 SHROOM2 COL28A1 MTOR DNAH3 RNF113A GPHN CFAP100 RELN SEMA5A CADPS2 PON1 DNAH10 ZC3H4 FAAH2 ADORA3 MYO9B USH2A FAN1 BRCA2 PYHIN1 TRPV1 ABCA7 SCN4A SRCAP AVPR1B ZNF347 MUC4 CAPN12 MID1IP1 SYNE1 ZNF774
